Paper: PMC10817175
Gene lists read by software from the paper's tables and supplementary files (Rummagene). Names were converted to human gene symbols, whatever the organism studied; row order is not kept.

Column: ppat.1011917.s008.xlsx-Sheet1-Unnamed_0
Genes (20): NDRG1, WTAP, YTHDF2, POFUT4, YTHDF3, METTL3, PRNP, CA9, CREBBP, VEGFA, HDAC4, B2M, BNIP3, P4HA1, ALKBH5, FTO, SP1, METTL14, GPI, YTHDF1
